Paper: PMC7533076
Gene lists read by software from the paper's tables and supplementary files (Rummagene). Names were converted to human gene symbols, whatever the organism studied; row order is not kept.

Column: oncotarget-11-3601.nxml--Gene
Caption: cancer. The 29 genes named as the Basal Keratinization Cluster (BKC) are shown in **Table 1**  Survival analysis of selective genes with hazard ratio (HR), 95% confidence interval (CI) and P-valueLow**PI3KRT6ADSPTGM1SPINK6KRT6BKRT6CSPRR1ASPRR1BKRT14KRT16CANPL1KRT17JUPKRT10KRT13KRT1SPRR3KRT5PKP3DSG3SPTAN1CSTADSC1DSC2DSC3KLK5PERPPPL
Genes (29): KLK5 KRT5 CSTA PPL SPRR1A KRT6C SPTAN1 DSC2 KRT6B JUP KRT13 KRT10 DSC1 SPINK6 CAPN1 DSP SPRR3 PERP PKP3 TGM1 KRT16 DSC3 DSG3 SPRR1B KRT1 PI3 KRT17 KRT6A KRT14
